Paper: PMC8322489
Gene lists read by software from the paper's tables and supplementary files (Rummagene). Names were converted to human gene symbols, whatever the organism studied; row order is not kept.

Column: medi-100-e26762-s001.xlsx-lncRNA-Table_S1_ERLs_identified_by_Pearson_correlation_analysis
Caption: Supplemental Digital Content
Genes (29): DAB2, PLOD2, MCM7, ITGB1, TPM4, TNFRSF12A, FLNA, CALU, LGALS1, CTHRC1, NID2, ITGA5, P3H1, ITGAV, FUCA1, COL5A1, NOTCH2, COPA, OXTR, COL5A2, TGFB1, PLOD3, SERPINH1, COLGALT1, MMP14, PFN2, COL6A3, ITGB5, PLOD1
